Paper: PMC8110006
Source: Rummagene, which extracts columns of genes from supplementary tables. Genes are given as human symbols even where the study used another organism, and not in the table's order.

Column: omi.2020.0231.nxml--Wnt_inhibitors
Caption: following genes: WIF1, SFRP4, WNT2, WNT3, WNT5A, CRNDE, UCA1, HOTAIR, and CD82. Ten SNPs (**Table 4**)  The Investigation of the Presence of Single-Nucleotide Polymorphisms in the Genes of InterestsCD82SFRP4UCA1WIF1WNT5A
Genes (6): APCDD1, DKK2, DKK4, NOTUM, SFRP4, WIF1
